Gene lists read by software from the paper's tables and supplementary files (Rummagene). Names were converted to human gene symbols, whatever the organism studied; row order is not kept.

Genes (115): ABCG2, ADAMTS4, ADGRF1, AGT, ANGPTL4, APOBEC3A, AQP8, AQP9, BEAN1, C2CD4A, C4BPA, CA1, CA2, CCN4, CD177, CD274, CD300E, CHP2, CKB, CLDN1, CLDN14, CLEC4D, CLEC5A, CMTM2, CSF2, CSF3, CSF3R, CXCL10, CXCL11, CXCL17, CXCL6, CXCL8, CXCR1, CXCR2, DEFB4A, ENKUR, FABP1, FCAR, FCER1A, FCGR3B, FCN3, FOSL1, FPR1, FPR2, FRMD1, GAL, GLDN, GLRA2, GLT1D1, GPR84, GUCA2A, GUCA2B, HCAR2, HCAR3, HMGCS2, HP, IFNG, IGSF9, IL11, IL1A, IL1B, IL6, INHBA, ITGA2, KCNJ15, KRT6A, KRT6B, LILRA6, LYPD1, MCEMP1, MMP1, MMP10, MMP3, NFE2, OSM, OTOP2, PCK1, PLA2G12B, PLAU, PLLP, PPBP, PROK2, RBP2, REG1A, RND1, S100A12, S100A8, S100A9, SAA1, SAA2, SAA2-SAA4, SAA4, SACK1A, SELE, SFRP2, SLC11A1, SLC26A2, SLC26A3, SLC30A10, SLC6A14, SPRR1B, SPRR2A, SPRR3, STC1, SULT1A2, TCN1, TMEM72, TMIGD1, TNIP3, TREM1, TRPM6, UGT1A8, USP2, VSIG1, VSTM2A
Column: 41467_2018_7841_MOESM7_ESM.xlsx-CS_response_genes-Supplementary_Dataset_4_Corticosteroid_response_gene_signature
Caption: the strongest predictor of corticosteroid-free remission by week 12 was clinical remission at week **4**  Supplementary Data 4

Genes (187): ABCB1, ABCG2, ACVR1C, ADGRF1, ADH1C, AGT, AIFM3, AKAP19, ANXA1, APOBEC3A, AQP8, AQP9, ATP13A4, AZGP1, B3GALT1, BEAN1, BEST2, BMP3, C4BPA, CA1, CA2, CAPN13, CCDC3, CCN4, CD55, CDKN2B, CDX2, CES2, CHAC1, CHAD, CHI3L1, CHP2, CHRDL2, CHST5, CIBAR2, CKB, CLCA1, CLCN2, CLDN1, CNGA1, COL12A1, COL7A1, COX6B2, CPZ, CSF3, CWH43, CXCL1, CXCL17, CXCL6, CXCL8, CXCR1, CYP2J2, DDC, DEFB4A, DHRS11, DISP2, DPP10, DUOXA2, EGFL6, ENTPD5, EPB41L4B, EPN3, EXPH5, FABP1, FGFR3, FIBIN, FRMD1, FSIP1, GJA5, GLP2R, GLRA2, GUCA2A, GUCA2B, HAVCR1, HEPACAM2, HMGCS2, HOXB13, HRK, HSD11B2, HTN3, IGSF9, IL1A, IL1RN, INHBA, INPP5J, ISX, ITPKA, KCNN3, KLK1, KLK4, KRT6A, KRT80, LDHD, LILRA5, LRRC31, LYPD1, MAMDC2, MAOA, MCEMP1, MDFI, MEP1B, MMP12, MMP7, MNX1, MOGAT2, MUC5AC, MYO1A, NHERF4, NUPR2, OSR1, PADI2, PCDH19, PCK1, PDE3A, PDPN, PDZK1, PHGR1, PKIB, PLAU, PLEKHG6, PPARGC1A, PPBP, PRLR, PROK2, PRSS1, PRSS2, RBM24, RBP2, RND1, RPL10L, S100A12, S100A7, S100A8, S100A9, SAA1, SAA2, SAA2-SAA4, SAA4, SATB2, SCN9A, SCNN1B, SCT, SELENBP1, SERPINB3, SERPINB4, SERPINB7, SGK2, SHD, SLC10A5, SLC16A9, SLC17A4, SLC25A34, SLC26A2, SLC26A3, SLC30A10, SLC4A4, SLC60A1, SLC6A14, SLC6A19, SLC6A20, SLC9A2, SPRR1B, SPRR2A, SPRR3, SSTR1, SULT1A1, SULT1A2, TCN1, TM4SF5, TMEM236, TMEM63C, TMEM72, TMIGD1, TNNC2, TREM1, TRPM5, TRPM6, TTLL6, TTPA, TUBAL3, UGT1A10, UGT1A8, UGT2A3, USP2, VIPR1, VSIG1, VSTM2A
Column: 41467_2018_7841_MOESM6_ESM.xlsx-187_UC_villiform_changes-Supplementary_Dataset_3_187_differentially_expressed_genes_between_UC_with_villiform_changes_and_those_without_villiform_changes
Caption: Rectal biopsy histology was evaluated centrally. Surface villiform architectural abnormality (Fig. **3**)  Supplementary Data 3

Genes (905): ABCB1, ABCG2, ABHD12B, ACADS, ACKR3, ACKR4, ACSF2, ACSL1, ACSL4, ACSM3, ADAMTS12, ADAMTS14, ADAMTS2, ADAMTS4, ADAMTS5, ADAMTS9, ADAMTSL1, ADGRE2, ADGRE3, ADGRF1, ADGRF5, ADGRG3, ADGRG6, ADGRL4, ADH1B, ADH1C, ADIRF, ADM, AGPAT4, AGT, AHNAK2, AIFM3, AKAP19, AKAP7, AKR1C2, ALDH1L2, ALDH3A1, ALOX5, ALPI, ALPL, AMACR, AMPH, ANGPT2, ANGPTL2, ANGPTL4, ANKDD1B, ANKRD9, ANXA1, ANXA13, APOBEC1, APOBEC3A, APOL1, AQP8, AQP9, ARHGAP23, ARHGAP44, ART3, ASPG, ATOH1, ATP13A4, ATP2C2, AZGP1, B3GALT1, B3GNT7, B3GNT8, BATF2, BATF3, BCAT1, BCL2A1, BCL6, BCL6B, BDH1, BEAN1, BEST2, BGN, BHLHA15, BMAL2, BMP3, BMP8A, BNIP3, BTBD19, BTNL8, C11orf52, C11orf91, C11orf96, C17orf107, C19orf38, C1orf210, C1orf226, C2CD4A, C2CD4B, C2orf72, C3AR1, C4BPA, C4BPB, C5AR1, C6orf136, C9orf152, CA1, CA2, CA4, CA9, CACNA1C, CACNA2D2, CALCRL, CAMK2N1, CAPN13, CBR3, CBS, CCDC152, CCDC183, CCDC3, CCDC71L, CCL18, CCL23, CCL3, CCL4, CCN4, CCR1, CD163, CD177, CD1E, CD274, CD300A, CD300E, CD38, CD55, CD70, CD80, CD93, CDC42EP2, CDH11, CDH3, CDH5, CDH6, CDHR1, CDKN2B, CDX1, CDX2, CEACAM4, CEACAM7, CEBPB, CEMIP, CEP128, CES2, CES3, CFB, CFI, CFTR, CHAC1, CHAD, CHI3L1, CHP2, CHRDL2, CHRNA7, CHST15, CHST2, CHST5, CHST6, CIBAR2, CKB, CLCA1, CLCN2, CLDN1, CLDN14, CLDN2, CLDN23, CLDN8, CLEC10A, CLEC4A, CLEC4D, CLEC4E, CLEC5A, CLYBL, CMTM2, CNFN, CNGA1, CNTN3, COL12A1, COL15A1, COL18A1, COL1A1, COL3A1, COL4A1, COL4A2, COL5A1, COL5A2, COL5A3, COL6A3, COL7A1, COL8A1, COX6B2, COXFA4L2, CPA6, CPXM1, CREB5, CRYBA2, CSF2, CSF3, CSF3R, CSPG4, CST7, CTHRC1, CTSB, CTSL, CWH43, CXCL1, CXCL10, CXCL11, CXCL17, CXCL2, CXCL3, CXCL6, CXCL8, CXCL9, CXCR1, CXCR2, CYP27B1, CYP2B6, CYP2J2, CYP2S1, CYP4F12, CYS1, DDC, DDI2, DEFB1, DEFB4A, DEFB4B, DHRS11, DIPK2B, DISP2, DLC1, DMRT2, DOC2B, DPEP1, DPF3, DPP10, DSG3, DUOX2, DUOXA1, DUOXA2, DUSP14, DUSP4, DYRK3, DYSF, ECSCR, EDN3, EDNRA, EFNA3, EGFL6, EIF4EBP3, ELL3, EMID1, ENHO, ENKUR, ENPEP, ENTPD5, ENTPD8, ENTREP2, EPB41L4B, EPHX2, EPN3, ERFE, ERICH5, ERO1A, ERRFI1, ESPN, ETHE1, ETV4, EVA1A, EXPH5, F2R, F2RL2, F3, F5, FAAH, FABP1, FADS1, FADS2, FAIM2, FAM151A, FAM161B, FAM162A, FAM20A, FAM20C, FAM3B, FAP, FBN1, FCAR, FCER1A, FCER1G, FCGR1A, FCGR2A, FCGR3A, FCGR3B, FCN1, FCN3, FFAR2, FGF10, FGF7, FGFR2, FGFR3, FGR, FIBIN, FILIP1L, FJX1, FKBP11, FLRT3, FLT1, FMO5, FNDC4, FOSL1, FOXQ1, FPR1, FPR2, FRMD1, FSIP1, FST, FSTL1, FXYD3, G0S2, GAL, GAL3ST1, GALNT14, GAREM2, GATA6, GBP1, GBP5, GCG, GJA1, GJA4, GJA5, GJB1, GJC1, GK, GLDN, GLIS3, GLOD5, GLRA2, GLT1D1, GLYATL1, GNA15, GNG13, GPR141, GPR176, GPR4, GPR84, GPRIN2, GPT, GPX8, GREM1, GUCA2A, GUCA2B, GUCY1A1, GUCY1B1, GZMB, HAPLN3, HAS3, HBA1, HBB, HCAR2, HCAR3, HECW2, HEPACAM2, HGF, HIF1A, HK3, HMGCS2, HNF1B, HOMER1, HOXA13, HOXB13, HOXB9, HOXD9, HP, HPCA, HRCT1, HRH2, HSD11B1, HSD11B2, HSPA6, HTN3, HTRA3, ICAM1, IDO1, IFIT3, IFITM2, IFNG, IGFBP5, IGSF6, IGSF9, IHH, IKBIP, IL11, IL13RA2, IL17A, IL18RAP, IL1A, IL1B, IL1R1, IL1R2, IL1RAP, IL1RN, IL26, IL2RA, IL6, ILDR1, INHBA, INHBB, INPP5J, INSC, IQCN, IRAK3, ISX, ITGA1, ITGA2, ITGA5, ITGAM, ITGAX, ITGB3, ITGB6, ITLN1, ITPKA, KCNJ15, KCNJ8, KCNN3, KDR, KIF5C, KIFC3, KIRREL1, KLF4, KLF5, KLK1, KLK10, KLK15, KLK3, KLK4, KRT17, KRT6A, KRT6B, KRT7, KRT80, KRTAP13-2, KSR1, KYNU, LAMA1, LAMA3, LAMC2, LAMC3, LAX1, LCP2, LDHD, LDLRAD3, LEFTY1, LGALS2, LGALS4, LGR6, LHX6, LILRA1, LILRA2, LILRA5, LILRA6, LILRB1, LILRB2, LILRB3, LILRB4, LIN7A, LIPG, LMCD1, LOXL2, LPAR3, LPL, LRP8, LRRC19, LRRC31, LRRC4, LRRK2, LRRN2, LY6D, LYPD1, LYPD5, LYPD8, LYVE1, MAB21L4, MAMDC2, MAOA, MB, MCAM, MCEMP1, MDFI, MEDAG, MEFV, MEP1A, MFAP2, MGAM, MGP, MME, MMP1, MMP10, MMP12, MMP19, MMP25, MMP28, MMP3, MMP7, MMRN1, MNDA, MNX1, MOGAT2, MRC1, MRGPRF, MROH7, MS4A12, MT-CO3, MT1M, MT3, MTCL1, MUC12, MUC5AC, MXI1, MYEOV, MYO1A, MZB1, NAMPT, NAT2, NCCRP1, NCF2, NEU4, NFE2, NHEJ1, NHERF4, NHSL1, NID1, NLRC4, NMNAT3, NNMT, NOS2, NOS3, NOTCH3, NPTX2, NPY4R, NR3C2, NRARP, NRCAM, NRG1, NRP2, NTRK2, NXPE1, NXPE4, OGN, OLFML2B, OLR1, OSCAR, OSM, OSMR, OSR1, OTOP2, OVOL2, P2RY6, P4HA1, PADI2, PADI4, PALM2AKAP2, PAPPA, PBLD, PCDH17, PCDH19, PCK1, PCSK1N, PCSK9, PDCD4, PDE4B, PDGFRB, PDLIM4, PDPN, PDZK1, PDZK1IP1, PECAM1, PER3, PERM1, PFKFB3, PGAP3, PGF, PGLYRP1, PHGDH, PHGR1, PHLDA1, PHLPP2, PI15, PIGZ, PIM2, PIWIL2, PKDCC, PKIB, PLA2G10, PLA2G12B, PLA2G3, PLA2G7, PLAU, PLAUR, PLCD1, PLCE1, PLEK, PLEKHG6, PLEKHN1, PLEKHS1, PLLP, PLXNA1, PMEPA1, PNPLA7, POU2AF2, POU2F3, PPARG, PPARGC1A, PPBP, PPP1R1B, PPP1R36, PRAC2, PRDX6, PRLR, PROC, PRODH, PROK2, PRR15, PRR16, PRRX2, PRSS1, PRSS2, PSAT1, PTAFR, PTGDR, PTGES, PTGFR, PTGIR, PTGS2, PTN, PTP4A3, PTPRO, PXDN, PXMP2, RAB17, RAB38, RAB40B, RAI14, RAPGEFL1, RASA4B, RASD1, RASGRP4, RASSF10, RAVER2, RBBP8NL, RBM24, RBP2, RDH5, REG1A, REG1B, REG3A, REG4, REP15, RETNLB, RETREG1, RFLNA, RGL4, RGS16, RGS4, RGS5, RHOU, RIPOR3, RMDN2, RNASE2, RND1, RNF152, RNF183, RNF24, ROBO4, RPL10L, RRM2, RXFP4, S100A12, S100A2, S100A3, S100A8, S100A9, S1PR3, SAA1, SAA2, SAA2-SAA4, SAA4, SACK1A, SAMD13, SATB2, SBNO2, SCGB2A1, SCGN, SCNN1B, SEC14L2, SELE, SELENBP1, SELP, SEMA4G, SERPINA3, SERPINB3, SERPINB4, SERPINB5, SERPINB7, SERPINE1, SERPINE2, SFRP2, SGIP1, SGK2, SGSM1, SH2D6, SH2D7, SHD, SHH, SIGLEC5, SIGLEC9, SIRPB1, SLC10A5, SLC11A1, SLC13A2, SLC16A9, SLC17A4, SLC1A3, SLC22A23, SLC22A5, SLC25A34, SLC26A2, SLC26A3, SLC28A2, SLC28A3, SLC2A3, SLC30A10, SLC35G2, SLC39A5, SLC4A11, SLC4A4, SLC51B, SLC60A1, SLC6A14, SLC6A19, SLC6A20, SLC6A7, SLC7A11, SLC7A4, SLC7A5, SLC8A1, SLC9A2, SLCO1B3, SLCO4A1, SMOX, SNAI1, SNCAIP, SNORC, SOCS1, SOCS3, SOD2, SOSTDC1, SOWAHA, SOX17, SOX18, SP6, SPAG4, SPARC, SPHK1, SPIB, SPINK2, SPINK4, SPINK5, SPMIP4, SPMIP6, SPNS2, SPOCD1, SPON2, SPP1, SPRR1A, SPRR1B, SPRR2A, SPRR3, SRD5A3, SRGN, SRPX2, SSTR1, ST3GAL1, ST6GALNAC6, STAP2, STARD10, STC1, STEAP4, STMND1, STOM, STRIP2, STX11, SUCNR1, SULT1A1, SULT1A2, SULT2B1, SYP, SYTL2, TBX10, TCEA3, TCIM, TCN1, TDO2, TDRD6, TEF, TEX11, TFAP2C, TFCP2L1, TFF1, TFF2, TGFB2, TGFBI, TGM2, THBD, THRB, THSD4, THY1, TIMP1, TLCD4, TLE2, TLR2, TLR4, TM4SF1, TM4SF5, TMEM132A, TMEM158, TMEM171, TMEM212, TMEM236, TMEM253, TMEM37, TMEM63C, TMEM72, TMEM82, TMEM98, TMIGD1, TMT1B, TMTC1, TNC, TNFAIP6, TNFRSF10C, TNFRSF11B, TNFRSF12A, TNFRSF6B, TNFSF15, TNFSF9, TNIP3, TNNC1, TNNC2, TNS4, TPRG1, TRABD2A, TREH, TREM1, TRIB3, TRIM7, TRPA1, TRPM5, TRPM6, TSHR, TSPAN2, TSPAN7, TSPO2, TST, TTC9, TTLL6, TTPA, TUBAL3, TUBB3, UBASH3B, UBTD1, UGT1A1, UGT1A10, UGT1A8, UGT2A3, UNC5CL, USP2, VANGL2, VASN, VAV3, VCAN, VIP, VIPR1, VMO1, VNN2, VSIG1, VSIG2, VSTM2A, VWF, WARS1, WFDC2, WNK2, WNK4, WNT11, WNT4, WNT5A, XKR9, YBX2, ZBP1, ZBTB7C, ZG16, ZNF385D, ZNF575, ZSWIM5
Column: 41467_2018_7841_MOESM5_ESM.xlsx-916_clinical_severity-916_differentially_expressed_genes_between_clinical_severe_vs_mild_UC_PUCAI
Caption: rates of therapy escalation and colectomy3,17, whereas mild disease is associated with remission by 1**2**  Supplementary Data 2

Genes (1028): A1CF, A4GALT, ABCB1, ABCG2, ACADS, ACAT1, ACKR4, ACOT11, ACSF2, ACSL1, ACSL4, ACSM3, ACSS2, ACVR1B, ACVR1C, ADAM12, ADAMDEC1, ADAMTS12, ADAMTS13, ADAMTS14, ADAMTS2, ADAMTS4, ADAMTS9, ADAMTSL1, ADGRA3, ADGRE2, ADGRF1, ADGRG3, ADGRG6, ADGRL4, ADH1C, ADH6, ADIRF, ADM, ADORA1, ADPRHL1, AGFG2, AGT, AHCYL2, AIFM3, AKAP1, AKAP19, AKAP7, AKR1C2, ALDH1L2, ALDH3A1, ALKAL2, ALOX5, ALPI, ALPL, AMACR, AMN, ANGPT2, ANGPTL2, ANGPTL4, ANK3, ANKDD1B, ANKRD9, ANXA1, ANXA13, APBA2, APOBEC3A, APOL1, AQP11, AQP7, AQP8, AQP9, ARHGAP44, ART3, ASCL2, ASPG, ATOH1, ATP13A4, ATP2C2, AVPI1, AZGP1, B3GALT1, B3GALT2, B3GNT7, B3GNT8, BAIAP2L2, BAIAP3, BARX2, BASP1, BATF, BATF3, BCAT1, BCAT2, BCL2A1, BCL2L10, BCL2L14, BCL6, BCL6B, BDH1, BEAN1, BEST2, BEST4, BGN, BHLHA15, BICDL2, BMAL2, BMP3, BNIP3, C11orf52, C1orf210, C1orf226, C2CD4A, C2CD4B, C2orf72, C4BPA, C4BPB, C5AR1, C6orf136, C9orf152, CA1, CA12, CA2, CA9, CACNA1C, CADM1, CALCRL, CAMK1D, CAMK2N1, CAPN13, CAVIN3, CBLC, CBR3, CCDC152, CCDC183, CCDC24, CCDC3, CCDC71L, CCDC9B, CCL3, CCL4, CCN4, CCR1, CD160, CD177, CD274, CD300E, CD38, CD55, CD70, CD80, CD93, CDC14A, CDC42EP2, CDH11, CDH3, CDH6, CDHR1, CDHR3, CDK18, CDK20, CDKL1, CDKN2B, CDX1, CDX2, CDYL2, CEACAM7, CEBPB, CELF3, CEMIP, CEP112, CERS6, CES2, CES3, CFB, CFI, CFTR, CHAC1, CHAD, CHCHD10, CHDH, CHI3L1, CHKA, CHN2, CHODL, CHP2, CHPT1, CHRDL2, CHRNA7, CHST11, CHST15, CHST2, CHST3, CHST5, CHST6, CIBAR2, CKB, CKMT1A, CLCN2, CLDN1, CLDN14, CLDN2, CLDN23, CLDN8, CLEC10A, CLEC4D, CLEC4E, CLEC5A, CLRN3, CLYBL, CMBL, CMTM2, CNFN, CNGA1, CNNM2, CNNM4, CNTN3, COL12A1, COL18A1, COL1A1, COL23A1, COL4A1, COL4A2, COL4A4, COL5A2, COL5A3, COL6A3, COL7A1, COL8A1, COX5B, COX6B2, COXFA4L2, COXFA4L3, CPA6, CPNE5, CPXM1, CPZ, CR1, CRACD, CREB5, CRYBA2, CSF2, CSF2RB, CSF3, CSF3R, CSGALNACT1, CST7, CTHRC1, CTSL, CWH43, CXCL1, CXCL10, CXCL11, CXCL17, CXCL2, CXCL3, CXCL5, CXCL6, CXCL8, CXCR1, CXCR2, CYCS, CYP27B1, CYP2J2, CYP2S1, CYP4F12, CYS1, DDC, DDIT4, DEFB4A, DEGS2, DEPTOR, DERL3, DHRS11, DIO2, DIPK2B, DISP2, DLC1, DNAAF1, DNAI4, DOC2B, DOK3, DPEP1, DPF3, DPP10, DSG3, DUOX2, DUOXA2, DUSP14, DUSP4, DYRK3, DYSF, ECSCR, EDN3, EDNRA, EFNA3, EGFL6, EHD3, EIF4EBP3, ELAPOR2, ELL2, EMID1, ENDOD1, ENHO, ENKUR, ENTPD5, ENTREP2, EPB41L4B, EPHX2, EPN3, ERBB2, ERFE, ERICH5, ERO1A, ERRFI1, ESPN, ESRP1, ESRP2, ETHE1, ETV4, EXPH5, F2R, F2RL2, F3, FAAH, FABP1, FADS1, FAM151A, FAM162A, FAM20A, FAM20C, FAM47E, FAM89A, FAP, FCAR, FCER1A, FCGR2A, FCGR3B, FCN1, FCN3, FCRL5, FEV, FFAR2, FGF10, FGF2, FGF7, FGFR2, FGFR3, FGR, FHDC1, FIBIN, FJX1, FKBP11, FLRT3, FMO4, FMO5, FN3K, FNDC4, FOSL1, FOXD2, FOXP2, FOXQ1, FPR1, FPR2, FRMD1, FRZB, FSTL1, FXYD3, G0S2, GAL, GAL3ST1, GAL3ST2, GALNT14, GAREM2, GATA6, GCG, GFPT2, GGT6, GHR, GIPC2, GJA1, GJA4, GJA5, GJB1, GJC1, GLDN, GLIS3, GLOD5, GLRA2, GLT1D1, GLTP, GLYATL1, GNA11, GNA15, GPA33, GPD1L, GPR160, GPR176, GPR39, GPR4, GPR84, GPRIN2, GPT, GPX7, GPX8, GRHL2, GRTP1, GSTO2, GUCA2A, GUCA2B, GUCY1B1, GUCY2C, GZMB, H2AC13, H2BC9, H3C10, HAPLN3, HAS3, HAVCR1, HCAR2, HCAR3, HECW2, HEPACAM2, HGF, HIF1A, HIF3A, HILPDA, HK3, HMGA2, HMGCS2, HNF1A, HNF1B, HNF4A, HNF4G, HOXA13, HOXA2, HOXA6, HOXB13, HOXB9, HP, HPGD, HR, HRH2, HSBP1L1, HSD11B2, HSD17B11, HSPA6, HTN3, HTRA3, HUNK, ICAM1, IFITM2, IFNG, IGF2BP2, IGFBP5, IGSF9, IHH, IKBIP, IL11, IL13RA2, IL17D, IL17RE, IL18RAP, IL1A, IL1B, IL1R2, IL1RN, IL23A, IL2RA, IL6, ILDR1, INHBA, INHBB, INPP5J, INSC, INSM1, IQCN, IRAK2, IRAK3, IRF4, ISL1, ISX, ITGA2, ITGA5, ITGAM, ITPKA, JSRP1, KCNJ15, KCNJ8, KCNN3, KIF12, KIF5C, KIFC3, KLF4, KLF5, KLHL29, KLHL5, KLK1, KLK10, KLK15, KLK3, KLK4, KRT17, KRT20, KRT6A, KRT6B, KRT7, KRT80, KYNU, LAMA1, LAMA3, LAMC2, LAMC3, LAX1, LDHD, LDLRAD3, LETM1, LGALS2, LGALS4, LGI2, LGR6, LHX6, LILRA1, LILRA2, LILRA5, LILRA6, LILRB1, LILRB2, LILRB3, LILRB4, LIN7A, LMCD1, LOXL2, LPL, LRP8, LRRC19, LRRC31, LRRC4, LRRC75A, LRRK2, LRRN2, LUM, LY96, LYPD1, LYPD8, LYVE1, MAB21L4, MACIR, MAGIX, MAMDC2, MAML3, MAOA, MAP3K8, MARVELD3, MB, MBOAT1, MCAM, MCEMP1, MDFI, MEDAG, MEF2B, MEFV, MEOX1, MEP1A, MFAP2, MGAM, MGAT4B, MGP, MIER3, MIXL1, MLLT3, MME, MMP1, MMP10, MMP12, MMP25, MMP28, MMP3, MMP7, MNDA, MNX1, MOGAT2, MROH7, MS4A12, MS4A8, MT-CO1, MT-CO3, MT1E, MT1M, MT3, MTM1, MTMR11, MUC12, MUC5AC, MXI1, MYB, MYCL, MYEOV, MYO1A, MYO1D, MZB1, NAAA, NAMPT, NANS, NAT2, NCF2, NDRG2, NEDD4L, NEU4, NEURL1, NEURL1B, NEUROD1, NFE2, NGEF, NHEJ1, NHERF4, NHSL1, NIPAL1, NLRC4, NMNAT3, NNMT, NOS3, NPY4R, NR3C2, NR5A2, NR6A1, NRARP, NRCAM, NRG1, NRP2, NUDT12, NUPR2, NXPE1, NXPE4, OAF, OGN, OLFM1, OLFML2B, OMP, OSCAR, OSM, OSMR, OSR1, OTOP2, OVOL1, OVOL2, PADI2, PADI4, PANK1, PAPPA, PAQR5, PAQR8, PBLD, PCBP3, PCDH17, PCDH19, PCK1, PCSK1N, PCSK4, PDCD4, PDE3A, PDE4B, PDGFB, PDGFRB, PDK2, PDPN, PDZK1IP1, PECAM1, PERM1, PFKFB3, PGAP3, PGF, PGLYRP1, PHGDH, PHGR1, PHLDA1, PHLPP2, PI15, PIGZ, PIM2, PIWIL2, PKDCC, PKIB, PLA2G10, PLA2G12B, PLAAT2, PLAU, PLAUR, PLCD1, PLCD3, PLCE1, PLEK, PLEKHG6, PLEKHN1, PLLP, PMEPA1, PMM1, PNOC, PON3, POU2AF1, POU2F3, PPARG, PPARGC1A, PPARGC1B, PPBP, PPFIA3, PPP1R1B, PPP1R36, PPP2R3A, PRDM1, PRDX6, PRLR, PRODH, PROK2, PRR15, PRR16, PRR5L, PRRX1, PRRX2, PRSS2, PRSS36, PSAT1, PTAFR, PTGDR, PTGDR2, PTGES, PTGFR, PTGIR, PTN, PTP4A3, PTPRO, PWWP2B, PXDN, PXMP2, PYY, QPRT, RAB17, RAB40B, RAI14, RAPGEFL1, RASA4B, RASD1, RASGRP4, RASSF10, RAVER2, RBBP8NL, RBM24, RBP2, RDH5, REG1A, REG4, REP15, RETNLB, RETREG1, RFLNA, RGMB, RGS16, RGS4, RGS5, RHOU, RIMKLA, RIPOR3, RMDN2, RNASE1, RNASE2, RND1, RNF125, RNF152, RNF183, RNF24, ROBO4, RPL10L, RPS6KA6, RUNDC3B, RXFP4, S100A12, S100A2, S100A3, S100A8, S100A9, S1PR3, SAA1, SAA2, SAA2-SAA4, SAA4, SACK1A, SAMD13, SAMD14, SATB2, SBNO2, SCGB2A1, SCGN, SCIN, SCNN1A, SCNN1B, SCT, SEC14L2, SELE, SELENBP1, SELENOP, SELP, SEMA4G, SEMA6A, SEMA6D, SEMA7A, SERPINA3, SERPINB3, SERPINB4, SERPINB5, SERPINB7, SERPINE1, SERPINE2, SFRP2, SGIP1, SGK2, SH2D6, SH3BGRL2, SH3RF2, SHD, SHROOM2, SIGLEC5, SIGLEC9, SLC10A5, SLC11A1, SLC13A2, SLC16A9, SLC17A4, SLC22A23, SLC22A5, SLC25A23, SLC25A34, SLC26A2, SLC26A3, SLC2A3, SLC30A10, SLC35G1, SLC35G2, SLC39A5, SLC41A1, SLC4A11, SLC4A4, SLC51B, SLC60A1, SLC6A14, SLC6A19, SLC6A20, SLC6A7, SLC7A11, SLC7A5, SLC9A2, SLC9B2, SLCO1B3, SLITRK6, SMOX, SMPD3, SNAI1, SNCAIP, SNORC, SOCS1, SOCS3, SOD2, SOSTDC1, SOWAHA, SOX17, SOX18, SPAG4, SPARC, SPHK1, SPIRE2, SPMIP10, SPMIP4, SPNS2, SPON2, SPRR1B, SPRR2A, SPRR3, SRD5A3, SRGN, SRI, SRPX2, SSTR1, ST3GAL1, ST6GAL2, ST6GALNAC6, STAP2, STARD10, STC1, STEAP4, STMND1, STOM, STRIP2, STX11, SUCLG1, SUCNR1, SULT1A1, SULT1A2, SULT2B1, SYBU, SYP, SYTL2, TAS1R3, TCEA3, TCN1, TDO2, TDP2, TEF, TESC, TESK2, TEX11, TFAP2C, TFCP2L1, TFF2, TGFB2, TGFBI, TGM2, THBD, THBS2, THRB, THSD4, THY1, TIMP1, TINAG, TIPE3, TLCD4, TLE2, TLR2, TM4SF1, TMC4, TMCC3, TMEM132A, TMEM158, TMEM163, TMEM171, TMEM212, TMEM236, TMEM253, TMEM255B, TMEM35A, TMEM37, TMEM72, TMEM82, TMEM98, TMIGD1, TMT1B, TMTC1, TNC, TNFAIP6, TNFRSF10C, TNFRSF11A, TNFRSF11B, TNFRSF12A, TNFRSF4, TNFRSF6B, TNFSF15, TNFSF8, TNFSF9, TNIP3, TNNC1, TNNC2, TNS4, TPRG1, TPRN, TRABD2A, TREH, TREM1, TREML2, TRIB2, TRIB3, TRIL, TRIM36, TRPA1, TRPM4, TRPM5, TRPM6, TSHR, TSPAN6, TSPAN7, TST, TTC6, TTC9, TTLL6, TTPA, TUBAL3, TUBB3, TUBB6, TWIST1, TYMP, UBTD1, UCN3, UGP2, UGT1A10, UGT1A8, UGT2A3, UGT2B15, UGT2B17, UGT2B7, UNC5CL, USP2, VANGL2, VASN, VAV3, VCAN, VDR, VIL1, VIPR1, VNN2, VSIG1, VSIG10, VSIG2, VSTM2A, WARS1, WFDC2, WNK2, WNK4, WNT11, WNT4, WNT5A, WSCD1, XBP1, XK, XKR9, YBX2, YJEFN3, ZBP1, ZBTB7C, ZDHHC23, ZG16, ZNF219, ZNF385D, ZNF57, ZNF575, ZNF704, ZNF91, ZSWIM5
Column: 41467_2018_7841_MOESM5_ESM.xlsx-1038_endoscopic_severity-1038_differentially_expressed_genes_between_endoscopic_severe_vs_mild_UC_Mayo_endoscopic_subscore
Caption: rates of therapy escalation and colectomy3,17, whereas mild disease is associated with remission by 1**2**  Supplementary Data 2

Paper: PMC6318335 (part 1 of 4)
